Paper: PMC8219384
Source: Rummagene, which extracts columns of genes from supplementary tables. Genes are given as human symbols even where the study used another organism, and not in the table's order.

Column: elife-67437-fig1-figsupp4-data1.xlsx-C-top_50_VIP_Scores-_Comp_1
Caption: Source data for Figure 1—figure supplement 4
Genes (42): ACOT7, ATP5F1A, ATP5F1B, ATP5F1C, CS, DSG3, DSG4, ENO1, FABP4, H1-5, H4C1, HEPHL1, HSPA8, HSPD1, KRT31, KRT75, KRTAP1-5, KRTAP10-6, KRTAP4-4, LAMP1, LDHB, LGALS7, LMNA, LMNB2, LYG2, MDH2, NDUFS1, NEU2, NPC2, PGK1, PHB2, PKP1, PLCD1, RTN3, SELENBP1, SFN, SOD1, TGM3, TPI1, TRIM29, VDAC1, VDAC2

Column: elife-67437-fig1-data1.xlsx-Experiment_2_Raw_Values-RAW_DATA_for_all_proteins_detected_in_3_samples; elife-67437-fig1-data1.xlsx-1L-Unnamed_0; elife-67437-fig4-data1.xlsx-4F-Top_KEGG_Category
Caption: Source data for Figure 1
Genes (166): A1BG, ACOT7, ACTBL2, AFM, AHNAK, AHSG, ALB, ALDH2, AMBP, APCS, APOA1, APOA4, APOB, APOC3, APOD, APOE, APOH, ATG9B, ATP5F1A, ATP5F1B, ATP5F1C, AZGP1, C3, CALML3, CALML5, CAPG, CFB, CFH, CFI, CFL1, CLU, CP, CPT1A, CRIP2, CS, DBI, DCD, DLD, DSG1, DSG3, DSG4, DSP, DSTN, ENO1, FABP4, FLG2, GC, GJA1, GPRC5D, GSDMA, GSN, H1-5, H4C1, HEPHL1, HNRNPA1, HNRNPM, HPX, HRNR, HSD17B10, HSP90AA1, HSPA2, HSPA8, HSPB1, HSPD1, ITIH1, ITIH2, ITIH4, JUP, KNG1, KRT1, KRT10, KRT14, KRT16, KRT2, KRT31, KRT33A, KRT33B, KRT35, KRT36, KRT38, KRT39, KRT5, KRT6C, KRT7, KRT75, KRT80, KRT81, KRT83, KRT85, KRT86, KRT9, KRTAP1-1, KRTAP1-5, KRTAP10-10, KRTAP10-12, KRTAP10-4, KRTAP10-6, KRTAP10-8, KRTAP10-9, KRTAP13-1, KRTAP13-2, KRTAP3-1, KRTAP3-2, KRTAP3-3, KRTAP4-2, KRTAP4-3, KRTAP4-4, KRTAP4-6, KRTAP4-7, KRTAP4-9, KRTAP9-1, KRTAP9-2, KRTAP9-4, LAMP1, LAP3, LDHB, LGALS3, LGALS7, LMNA, LMNB1, LMNB2, LY6G6D, LYG2, MDH2, MIF, MUC16, NDUFS1, NEU2, NPC2, OFD1, PCBP1, PDIA3, PGK1, PHB2, PKP1, PKP3, PLCD1, PLG, PLP2, PPIA, PPL, RAN, RPS13, RTN3, SACM1L, SELENBP1, SERPINA3, SERPINC1, SERPINF2, SERPING1, SFN, SLC25A11, SLC25A5, SLC9C1, SOD1, TGM3, TPI1, TRIM29, TUBA1B, TXN, UQCRC2, VDAC1, VDAC2, VTN, YWHAB, YWHAQ

Column: elife-67437-fig1-data1.xlsx-1M-Unnamed_0
Caption: Source data for Figure 1
Genes (139): A1BG, ACOT7, AFM, AHNAK, ALB, ALDH2, AMBP, APCS, APOA1, APOA4, APOB, APOC3, APOH, ATG9B, ATP5F1A, ATP5F1B, ATP5F1C, AZGP1, C3, CALML3, CAPG, CFB, CFH, CFI, CFL1, CLU, CP, CPT1A, CRIP2, CS, DBI, DCD, DSG1, DSG3, DSG4, DSP, DSTN, ENO1, FABP4, FLG2, GC, GJA1, GPRC5D, GSN, H1-5, H4C1, HEPHL1, HNRNPA1, HPX, HRNR, HSD17B10, HSP90AA1, HSPA2, HSPA8, HSPB1, HSPD1, ITIH1, ITIH2, JUP, KNG1, KRT10, KRT14, KRT16, KRT2, KRT31, KRT33B, KRT35, KRT36, KRT38, KRT5, KRT6C, KRT7, KRT75, KRT80, KRT83, KRT85, KRT9, KRTAP1-1, KRTAP1-5, KRTAP10-10, KRTAP10-12, KRTAP10-4, KRTAP10-8, KRTAP10-9, KRTAP13-1, KRTAP3-1, KRTAP4-2, KRTAP4-3, KRTAP4-4, KRTAP4-6, KRTAP4-9, KRTAP9-1, KRTAP9-4, LAMP1, LAP3, LDHB, LGALS7, LMNA, LMNB1, LMNB2, LYG2, MDH2, MIF, MUC16, NDUFS1, NEU2, NPC2, OFD1, PCBP1, PDIA3, PGK1, PHB2, PKP1, PKP3, PLCD1, PLG, PLP2, PPL, RPS13, RTN3, SACM1L, SELENBP1, SERPINC1, SERPINF2, SERPING1, SFN, SLC25A11, SLC9C1, SOD1, TGM3, TPI1, TRIM29, TUBA1B, UQCRC2, VDAC1, VDAC2, VTN, YWHAB, YWHAQ

Column: elife-67437-supp2.xlsx-Sheet1-LC-MS_MS_proteomics_Experiment_2
Caption: change in protein abundance was compared between white and dark hairs. The gene list (**Supplementary file 2**)  Proteomic changes in greying hairs from experiment 2.Fold changes are average abundance values for white relative to dark hair shafts (HS), determined by LC-MS/MS proteomics on white and dark HS from three female and three male individuals. The fourth column indicates overlap with known mitochondrial proteins listed in MitoCarta 2.0 and other database annotations. The fifth column indicates overlap with proteins that were found to be upregulated with increasing age of the donor (Plott et al., 2020)
Genes (124): A1BG, ACOT7, AFM, AHNAK, ALB, ALDH2, AMBP, APCS, APOA1, APOA4, APOB, APOC3, APOH, ATG9B, ATP5F1B, ATP5F1C, AZGP1, C3, CALML3, CAPG, CFB, CFH, CFI, CFL1, CLU, CP, CPT1A, CRIP2, CS, DBI, DCD, DSG1, DSG3, DSG4, DSP, DSTN, ENO1, FABP4, FLG2, GC, GPRC5D, GSN, H4C1, HEPHL1, HNRNPA1, HPX, HRNR, HSD17B10, HSP90AA1, HSPA2, HSPB1, ITIH1, ITIH2, JUP, KNG1, KRT10, KRT14, KRT16, KRT2, KRT31, KRT33B, KRT35, KRT36, KRT38, KRT5, KRT6C, KRT7, KRT75, KRT80, KRT83, KRT85, KRT9, KRTAP1-1, KRTAP1-5, KRTAP10-10, KRTAP10-12, KRTAP10-4, KRTAP10-8, KRTAP10-9, KRTAP13-1, KRTAP3-1, KRTAP4-2, KRTAP4-3, KRTAP4-4, KRTAP4-6, KRTAP4-9, KRTAP9-1, KRTAP9-4, LAP3, LGALS7, LMNA, LMNB1, LMNB2, MIF, MUC16, NDUFS1, NEU2, NPC2, OFD1, PCBP1, PDIA3, PHB2, PKP1, PKP3, PLG, PLP2, PPL, SACM1L, SELENBP1, SERPINC1, SERPINF2, SERPING1, SFN, SLC25A11, SLC9C1, SOD1, TGM3, TRIM29, TUBA1B, UQCRC2, VDAC1, VDAC2, VTN, YWHAB

Column: elife-67437-supp1.xlsx-Sheet1-LC-MS_MS_proteomics_Experiment_1
Caption: change in protein abundance was compared between white and dark hairs. The gene list (**Supplementary file 1**)  Proteomic changes in greying hairs from experiment 1.Fold changes are average abundance values for white relative to dark hair shafts (HS), determined by LC-MS/MS proteomics on matched white and dark HS from female and male individuals. The last column indicates overlap with known mitochondrial proteins listed in MitoCarta 2.0 and other database annotations
Genes (88): ACAA1, ACOT7, ANXA1, APOD, ASPRV1, ASS1, ATP6V1B2, BCAP31, CAPZB, CDC42, CFL1, CLTC, COMT, CPT1A, CRIP2, CSNK1D, CTSD, CXADR, DHCR7, ECHDC1, EEF1G, EEF2, EIF2S3B, FASN, G6PD, GDI2, GGCT, GNB1, GSDMA, H1-0, HADHB, HEXB, HK1, HNRNPD, HNRNPM, HSP90AB1, HSP90B1, KRT17, KRTAP19-5, KRTAP26-1, KRTAP3-1, KRTAP3-3, KRTAP4-3, KRTAP9-6, LAMP1, MDH1, MT-CO2, PHB1, PHGDH, PITHD1, PLD3, PLEC, PPA1, PPIA, PRDX2, PREP, RACK1, RAN, RBM14, RPL12, RPL13A, RPL22, RPL30, RPL37A, RPL6, RPL7, RPL8, RPS15A, RPS2, RPS27A, RPS3, RPS3A, RPS4X, RPS7, RPS8, RPSA, S100A9, SERPINB13, SLC40A1, SOD1, TAGLN2, TTR, UFM1, UQCRC1, VCP, VDAC1, YPEL5, YWHAE

Column: elife-67437-supp3.xlsx-Sheet1-LC-MS_MS_proteomics_Experiment_2_induced_proteins
Caption: (either not expressed, or below the detection limit), but consistently present in white HS (**Supplementary file 3**)  LC-MS/MS proteomic changes in greying hairs from experiment 2.Proteins undetected in dark hairs but detected in white HS from three female and three male individuals. Because these proteins are undetected in dark hairs, the fold change is infinity. The last column indicates overlap with known mitochondrial proteins listed in MitoCarta 2.0 and other database annotations
Genes (15): ATP5F1A, GJA1, H1-5, HSPA8, HSPD1, LAMP1, LDHB, LYG2, MDH2, PGK1, PLCD1, RPS13, RTN3, TPI1, YWHAQ

Column: elife-67437-fig1-figsupp1-data2.xlsx-A-Unnamed_0
Caption: Source data for Figure 1—figure supplement 1
Genes (153): ACAT2, AFM, AHSG, ALB, ALDOA, AMBP, ANXA1, APOA1, APOA4, APOB, APOC3, APOH, ATP5F1A, ATP5F1B, AZGP1, BCAP31, BLMH, C3, CALML5, CAT, CDH1, CDSN, CFB, CFL1, CLU, CP, CRIP2, CS, CSTB, CTNNB1, DCD, DSC2, DSG1, DSG3, DSG4, DSP, DUSP14, ECH1, EEF2, FKBP1A, FLG2, GAN, GC, GDI2, GDPD3, GGCT, GGH, GJA1, GPNMB, GPRC5D, GSN, GSTP1, H1-5, HADHA, HADHB, HEPHL1, HEXB, HPX, HRNR, HSD17B10, HSD17B4, HSP90AA1, HSPA2, HSPA5, HSPA8, HSPB1, HSPD1, HSPE1, ITIH2, ITIH4, JUP, KNG1, KRT10, KRT14, KRT16, KRT2, KRT31, KRT33B, KRT35, KRT36, KRT38, KRT4, KRT5, KRT6C, KRT7, KRT75, KRT80, KRT82, KRT85, KRT9, KRTAP1-1, KRTAP10-6, KRTAP10-9, KRTAP13-1, KRTAP16-1, KRTAP24-1, KRTAP3-1, KRTAP4-3, KRTAP4-9, KRTAP9-1, KRTAP9-2, LAMP1, LAP3, LDHA, LDHB, LMNA, LYG2, MACROH2A1, MDH2, MIF, MUC16, NPC2, OFD1, PFN1, PGK1, PHB1, PHB2, PKM, PKP1, PKP3, PLCD1, PLEC, PLP2, PRDX6, PSMA3, RAB21, RPS13, RTN3, S100A16, S100A3, S100A6, SACM1L, SEC24C, SELENBP1, SERPINB5, SERPINC1, SERPINF2, SERPING1, SFN, SLC25A11, SLC25A5, SOD1, TGM3, TKT, TOMM40, TPI1, TRIM29, VDAC1, YPEL5, YWHAB, YWHAG, YWHAQ, YWHAZ

Column: elife-67437-fig1-figsupp1-data2.xlsx-B-Unnamed_0
Caption: Source data for Figure 1—figure supplement 1
Genes (116): AFM, AHSG, ALB, AMBP, APOA1, APOA4, APOB, APOC3, APOD, APOE, APOH, ATP5F1B, AZGP1, C3, CALML3, CALML5, CFB, CFL1, CLU, CP, CRIP2, CS, DCD, DSG1, DSG3, DSG4, DSP, DSTN, FLG2, GAA, GC, GPRC5D, GSDMA, GSN, HEPHL1, HNRNPA1, HPX, HRNR, HSD17B10, HSP90AA1, HSPA2, HSPB1, ITIH2, ITIH4, JUP, KNG1, KRT1, KRT10, KRT14, KRT16, KRT2, KRT31, KRT33A, KRT33B, KRT35, KRT36, KRT38, KRT39, KRT5, KRT6C, KRT7, KRT75, KRT80, KRT81, KRT85, KRT86, KRT9, KRTAP1-1, KRTAP10-10, KRTAP10-12, KRTAP10-6, KRTAP10-9, KRTAP13-1, KRTAP13-2, KRTAP3-1, KRTAP3-2, KRTAP3-3, KRTAP4-2, KRTAP4-3, KRTAP4-4, KRTAP4-6, KRTAP4-7, KRTAP4-9, KRTAP9-1, KRTAP9-2, LAP3, LGALS3, LMNA, LMNB1, LY6G6D, MIF, MUC16, NPC2, OFD1, PHB2, PKP1, PKP3, PLP2, PPIA, RAN, SACM1L, SELENBP1, SERPINA3, SERPINC1, SERPINF2, SERPING1, SFN, SLC25A11, SLC25A5, SOD1, TGM3, TRIM29, TXN, VDAC1, VDAC2, YWHAB
